Paper: PMC8497964
Gene lists read by software from the paper's tables and supplementary files (Rummagene). Names were converted to human gene symbols, whatever the organism studied; row order is not kept.

Column: Table_2.docx-0-Gene
Caption: (TP53, TRAF 3 and FAT1) was designed. The list of genes is shown in **Supplementary Table 2**  Click here for additional data file
Genes (16): AKT1, BRAF, CASP8, CDKN2A, CTNNB1, CUL3, CYLD, DDR2, DDX3X, FAT1, FBXW7, FGFR2, FGFR3, FLG, HRAS, KIT

Column: Table_2.docx-0-Gene_1
Caption: (TP53, TRAF 3 and FAT1) was designed. The list of genes is shown in **Supplementary Table 2**  Click here for additional data file
Genes (14): KMT2C, KMT2D, KRAS, NF1, NOTCH1, NOTCH2, NRAS, NSD1, PTEN, RB1, SMAD4, TPRX1, TRAF3, UBR5
